Paper: PMC5508072
Source: Rummagene, which extracts columns of genes from supplementary tables. Genes are given as human symbols even where the study used another organism, and not in the table's order.

Column: leu2016365x1.docx-3-Gene
Caption: Click here for additional data file
Genes (6): CRLF2, IL7R, JAK1, JAK2, JAK3, SYK

Column: leu2016365x8.xlsx-correlation-discovery-vs-valida-Ensembl
Caption: Click here for additional data file
Genes (82): AGFG1, AKAP13, AP1S1, ATG2A, BIRC5, BTAF1, CCDC167, CCDC9, CD79B, CDK11B, CENPA, CENPX, CEP55, CNOT2, COA3, CTNND1, DENND4C, DEPDC1B, DHFR, DIAPH1, DLG5, DNMBP, DOT1L, DPM3, DYNC1LI2, ETV3, FASN, FRMD8, GAK, GEMIN6, GIMAP2, HDDC2, HERC1, HNRNPH1, IGLL1, IVNS1ABP, KDM6B, KIAA0825, KMT2C, LRRC7, LYSET, MAD2L1, MAP2K1, MGRN1, MND1, NDUFB3, NHLRC4, NME1, NOP2, PCLAF, PNPO, POC1A, PPP2R5A, PRIM1, PRPF8, PSME4, PXMP2, RAD51C, RAG1, RANBP2, RAPGEFL1, RTP4, SEC16A, SEC24B, SIGMAR1, SMIM14, SMUG1, SPAG9, SRRM2, TEDC2, TMEM141, TMEM160, TMEM184B, TMPO, TRIP13, TSPYL2, TTLL12, UBALD1, USP24, VPREB3, ZC3H18, ZFP30

Column: leu2016365x8.xlsx-correlation-discovery-vs-valida-HGNC
Caption: Click here for additional data file
Genes (83): AGFG1, AKAP13, AP1S1, ATG2A, BIRC5, BTAF1, CCDC167, CCDC9, CD79B, CDK11B, CENPA, CEP55, CNOT2, COA3, CTNND1, DENND4C, DEPDC1B, DHFR, DIAPH1, DLG5, DNMBP, DOT1L, DPM3, DYNC1LI2, ETV3, FASN, FRMD8, GAK, GEMIN6, GIMAP2, H3C7, HDDC2, HERC1, HNRNPH1, IGLL1, IVNS1ABP, KDM6B, KIAA0825, KMT2C, LRRC7, LYSET, MAD2L1, MAP2K1, MGRN1, MND1, NDUFB3, NHLRC4, NME1, NOP2, PCLAF, PNPO, POC1A, PPP2R5A, PRDX1, PRIM1, PRPF8, PSME4, PXMP2, RAD51C, RAG1, RANBP2, RAPGEFL1, RTP4, SEC16A, SEC24B, SIGMAR1, SMIM14, SMUG1, SPAG9, SRRM2, TEDC2, TMEM141, TMEM160, TMEM184B, TMPO, TRIP13, TSPYL2, TTLL12, UBALD1, USP24, VPREB3, ZC3H18, ZFP30
